Paper: PMC9886283 (part 238 of 238)
Gene lists read by software from the paper's tables and supplementary files (Rummagene). Names were converted to human gene symbols, whatever the organism studied; row order is not kept.

Column: Table1.XLSX-target_module_dn_symbol-Unnamed_238
Caption: Click here for additional data file
Genes (2487): AAAS AARS1 AASS AATF ABCC1 ABCE1 ABCF1 ABCF3 ABCG2 ABHD17A ABHD5 ABL1 ACAD8 ACADVL ACAP2 ACAT1 ACAT2 ACBD3 ACD ACE ACIN1 ACLY ACO2 ACOT7 ACOT8 ACP3 ACP6 ACSF2 ACSL6 ACTMAP ACTN1 ACVR1 ACVR2A ACVRL1 ADAM17 ADAM30 ADAMTS2 ADAMTS5 ADAMTS8 ADAMTS9 ADAP1 ADARB1 ADD2 ADGRG2 ADGRL2 ADGRL3 ADH5 ADISSP ADM ADO ADORA3 ADSL AEBP1 AEN AFAP1 AFF1 AGAP1 AGBL2 AGGF1 AGK AGO1 AHDC1 AIFM1 AIMP2 AK1 AK2 AKAP10 AKAP7 AKR1A1 AKR1B10 AKR1C3 AKR7A2 AKR7A3 AKT1 ALAS1 ALDH3A1 ALDH3B1 ALDOA ALDOB ALG12 ALG6 ALKBH4 ALMS1 ALOX5AP AMBRA1 AMD1 ANAPC13 ANAPC5 ANGPT2 ANGPTL2 ANKMY1 ANKMY2 ANKRD12 ANKRD2 ANKRD46 ANKRD6 ANO3 ANOS1 ANP32A ANTKMT ANXA5 ANXA7 ANXA9 AOAH AOC2 AOX1 AP2M1 AP3S1 AP4E1 AP4M1 AP5Z1 APBA2 APBB3 APEX1 APH1A APLP1 APOL3 APTX AQR AR ARC ARF1 ARF4 ARFIP2 ARHGAP19 ARHGAP32 ARHGAP35 ARHGAP5 ARHGDIG ARHGEF11 ARHGEF16 ARHGEF28 ARHGEF4 ARHGEF40 ARIH1 ARL14 ARL4C ARL6IP1 ARL6IP4 ARL8B ARMC8 ARMC9 ARMCX4 ARMCX5 ARPC1A ARPC1B ARPC4 ARPC5L ARPP21 ARRB2 ARSA ARSD ASAP1 ASCL1 ASF1B ASGR1 ASIC3 ASL ASMTL ASPHD1 ASPM ASPSCR1 ASS1 ATF1 ATF2 ATF3 ATF5 ATG13 ATG2A ATIC ATN1 ATOSB ATP10A ATP11B ATP13A2 ATP1A2 ATP1B1 ATP2A2 ATP5F1A ATP5IF1 ATP5MC1 ATP5MC2 ATP5MF ATP5PF ATP6AP1 ATP6V0E2 ATP6V1B2 ATP6V1D ATP8A1 ATP8A2 ATP8B2 ATP8B4 ATPAF2 ATR ATRN AURKB AZGP1 B3GALT4 B3GNT3 B4GAT1 BAAT BACH1 BAG1 BAG2 BAG3 BAG5 BASP1 BATF3 BAZ1A BAZ1B BBIP1 BBOF1 BBS10 BBS4 BCL2L2 BCL6 BEST1 BIN3 BIRC5 BLCAP BLM BLTP1 BLTP2 BMAL2 BMERB1 BMPR2 BRCA1 BRCC3 BRD3 BRD3OS BRD8 BRINP1 BRSK2 BRWD1 BSN BTBD2 BTG2 BUB1B BUB3 BUD23 BZW1 C11orf58 C12orf43 C14orf132 C14orf93 C19orf53 C1QBP C1QTNF1 C1S C2 C2CD5 C2orf42 C2orf68 C3AR1 C8orf33 C9orf40 CA11 CA4 CACNA1C CACNA1H CACNA1I CACNA2D2 CACNA2D3 CACNB4 CACNG2 CACTIN CADPS2 CALD1 CALML4 CALU CAMK1G CAMK2N1 CAMK4 CAMKK2 CAMSAP2 CANX CAPN10 CAPN11 CAPN3 CAPZA2 CARD9 CARF CARHSP1 CASP8 CAVIN1 CBFA2T2 CBFA2T3 CBL CBLC CBLL1 CBX1 CBX3 CBX4 CBX6 CBX8 CCDC102B CCDC121 CCDC177 CCDC186 CCDC25 CCDC81 CCDC85B CCDC93 CCIN CCN5 CCND1 CCND3 CCNG1 CCNL2 CCRL2 CCT2 CCT4 CCT5 CCT7 CD151 CD164 CD180 CD22 CD5 CD59 CD6 CD74 CD81 CD86 CDC123 CDC20 CDC23 CDC25C CDC34 CDC42 CDC42BPB CDC42EP2 CDC45 CDCA3 CDH13 CDH5 CDH9 CDK1 CDK12 CDK4 CDKL1 CDKN1B CDKN3 CDON CDR2L CDV3 CEMIP2 CENPA CENPF CENPM CENPN CENPO CENPQ CEP104 CEP131 CEP70 CERS4 CETN2 CETN3 CFAP74 CGREF1 CHAF1A CHCHD3 CHCHD7 CHD5 CHEK2 CHKB CHMP1A CHMP2A CHMP4A CHMP6 CHPF CHRNA10 CHST3 CIAO2B CIB1 CILK1 CIRSR CISH CIZ1 CKLF CKS2 CLDN10 CLDN7 CLEC10A CLIC4 CLINT1 CLK3 CLN8 CLPB CLTC CNDP2 CNIH3 CNNM1 CNNM2 CNOT7 CNPY2 CNTN1 COL18A1 COL6A1 COL8A1 COL8A2 COL9A1 COLGALT1 COMMD3 COMMD8 COPE COPS4 COPS5 COQ2 CORIN CORO1A CORO1B CORO1C COTL1 COX15 COX17 COX4I1 COX5A COX5B COX6A1 COX6C COX7C COX8A CPE CPEB3 CPLX2 CPNE3 CPQ CPSF4 CPSF7 CPT1A CPT2 CR2 CRB1 CREB1 CREG1 CRELD1 CRHR1 CRISP2 CRISPLD2 CROCC CRYBG2 CRYZ CSF1 CSK CSNK1A1 CSNK1G2 CSRNP3 CSRP1 CST3 CTBP2 CTBS CTC1 CTDNEP1 CTDSPL CTH CTNND1 CTPS1 CTR9 CTSD CTSL CUBN CUEDC2 CUL1 CUL7 CUTA CWH43 CYBA CYFIP2 CYLD CYP2J2 CYP51A1 CYTH1 CYTH2 DAG1 DALRD3 DAP DARS1 DBF4B DBP DCAF10 DCAF11 DCK DCLK2 DCPS DCTPP1 DCUN1D4 DDAH2 DDB2 DDIT4 DDX1 DDX10 DDX17 DDX39A DDX41 DDX42 DDX49 DDX50 DDX56 DENND1B DENND2B DENND4C DENND5A DENND6B DENR DEPP1 DES DESI1 DHRS3 DHRS9 DHX15 DICER1 DIP2A DIP2C DIPK1A DIPK2B DLC1 DLD DLG2 DLG3 DLGAP5 DLK1 DLL3 DNAAF1 DNAAF5 DNAH17 DNAJA3 DNAJB1 DNAJB5 DNAJB6 DNAJB9 DNAJC1 DNAJC11 DNAJC13 DNAJC2 DNAJC24 DNALI1 DNASE1 DNM1 DNMBP DNMT1 DNMT3B DNPEP DOCK10 DONSON DPF2 DPH2 DPM2 DPP4 DPYSL2 DRAP1 DRICH1 DSP DSTYK DTYMK DUSP11 DUSP12 DUSP3 DUSP4 DUT DVL2 DYNC1H1 DYNC2I1 DYNC2LI1 DYNLRB1 DYRK1B DYRK3 DYRK4 E2F1 EBNA1BP2 EBP ECE1 ECH1 ECHS1 ECI2 ECSIT ECT2 EDC3 EDC4 EDNRA EED EEF1D EFCAB11 EFCAB14 EFNA1 EFNA5 EFR3B EGR3 EIF1 EIF2S1 EIF3A EIF3B EIF3F EIF4A2 EIF4A3 EIF4B EIF4EBP1 EIF4H EIF5B ELAC2 ELAVL2 ELF2 ELF3 ELOC ELOVL6 ELP1 ELP5 EMC3 EMC6 EMCN EML3 EML4 EMP3 EN1 ENDOG ENO1 ENO3 ENOPH1 ENOSF1 ENPP2 ENTPD7 ENTREP3 EPB41L2 EPHB1 EPM2A EPRS1 EPS8 EPS8L1 ERBB2 ERCC1 ERGIC2 ERN1 ERO1B ERP29 ESM1 ESRP1 ETF1 ETV3 ETV6 EXOC2 EXOSC4 EXOSC8 EXT1 EZH2 F2RL1 FABP5 FADS3 FAH FAHD2A FAM117A FAM120A FAM149B1 FAM168B FAM174C FAM216A FAM50B FANCA FANCI FANCL FASTK FASTKD4 FBLN1 FBLN2 FBXL18 FBXO28 FBXO3 FBXO38 FBXO40 FCER1A FCGR2B FCHO1 FCRL2 FDFT1 FDPS FEM1B FEN1 FERRY3 FEZF2 FGF12 FGGY FHL2 FHL3 FIBP FILIP1L FIS1 FKBP10 FKBP15 FKBP1A FKBP3 FKBP8 FKBP9 FLG FLI1 FLRT2 FN1 FN3KRP FNBP1 FOXD2 FOXE1 FOXF2 FOXJ3 FOXK2 FOXN1 FOXN2 FOXO3 FPGS FPGT FPR1 FRAT1 FRK FRMPD4 FRY FSD1 FTL FUT1 FUT3 FUT8 FUT9 FXR2 FXYD5 FYB1 FZD2 FZD3 FZD5 FZD9 G3BP1 GABPB1 GABRA4 GABRA5 GABRD GAD1 GADD45A GADD45GIP1 GAL3ST1 GALE GALK2 GALNS GALNT10 GALNT6 GAN GAPVD1 GATD3 GCDH GDAP2 GDF15 GDI2 GEM GEMIN6 GFAP GFOD2 GFPT1 GFPT2 GGA3 GGH GGNBP2 GGPS1 GGT1 GID8 GINS1 GIPC1 GIT1 GJA1 GJC1 GJC2 GLB1 GLI3 GLMN GLOD4 GLRX GM2A GMCL1 GMDS GMPR GNA11 GNA13 GNAI2 GNAL GNAS GNB2 GNB5 GNE GNG4 GNL2 GNL3 GNPDA1 GOLT1B GOSR2 GOT2 GP5 GPBP1L1 GPC5 GPD1 GPD2 GPI GPM6A GPR137 GPR143 GPR37L1 GPR39 GPR4 GPR65 GPX4 GPX7 GRAP GRB14 GRB7 GREB1L GRIA4 GRK5 GRTP1 GRWD1 GSDMB GSS GSTA3 GSTA4 GSTM2 GSTP1 GTF2A2 GTF2H4 GTF2H5 GTF3C3 GTPBP4 GTPBP8 GUF1 GUK1 H2AC25 H2AZ1 H2BC12 H2BC9 HAAO HACD2 HACD3 HADHA HAGH HARS2 HAT1 HAUS3 HAUS4 HCFC1R1 HCFC2 HCLS1 HCN2 HDAC1 HDAC11 HDAC2 HDAC3 HDAC6 HDDC2 HDGFL3 HEMK1 HEMK2 HERC4 HES2 HEY1 HGS HIBCH HIF1AN HIGD2A HIP1R HIPK1 HK3 HLA-A HLA-C HLA-DPB1 HLA-DQB2 HLTF HMG20B HMGB2 HMGCS1 HMGN2 HNRNPA1 HNRNPAB HNRNPC HNRNPD HNRNPDL HNRNPH1 HNRNPH3 HNRNPR HNRNPUL1 HOXA4 HOXA7 HOXC4 HOXD3 HP1BP3 HPD HPS1 HPSE HRAS HRC HRH1 HS1BP3 HS2ST1 HS3ST1 HS6ST1 HSBP1 HSD17B10 HSD17B11 HSD17B6 HSD17B7 HSF2 HSF4 HSP90B1 HSPA1A HSPA4 HSPA8 HSPB3 HSPB6 HSPD1 HSPE1 HSPG2 HTATSF1 HTR2B IARS1 IARS2 IBTK ICA1 ICAM4 ICAM5 ICE2 ICMT IDH3A IDH3B IDUA IER3 IFI16 IFNAR1 IFRD2 IFT38 IFT57 IFT81 IGF1 IGF1R IGF2R IGSF1 IGSF3 IKZF2 IKZF3 IL10RA IL13RA2 IL15 IL16 IL23A IL4R IL6ST ILKAP IMPA2 IMPACT IMPDH2 INA ING2 INTS11 IPO5 IPO9 IQCB1 IQSEC3 IRAK3 IRF8 IRF9 IRX4 IRX5 ISOC1 ISOC2 ITGA2 ITGA5 ITGAE ITGB1BP1 ITGB3BP ITGB8 ITIH3 ITM2A ITPK1 ITPKA ITPR2 ITSN1 ITSN2 JADE3 JAG1 JAK2 JAK3 JAM3 JCAD JMJD6 JOSD1 JPH2 JPT1 KANSL1L KARS1 KAT2A KAT8 KAZALD1 KBTBD11 KCNA1 KCNAB3 KCNC1 KCNC4 KCNIP1 KCNJ10 KCNJ3 KCNJ9 KCNMB1 KCNMB2 KCNMB3 KCNMB4 KCNN2 KCNV1 KCTD3 KCTD5 KDELR1 KDM2A KDM4C KEAP1 KERA KHDRBS1 KHK KIAA0319L KIAA0930 KIAA1549L KIF11 KIF14 KIF15 KIF17 KIF18B KIF20A KIF22 KIF2C KIF4A KIF5B KIFC1 KLF11 KLF6 KLF7 KLF8 KLHDC2 KLHDC4 KLHL12 KLHL25 KLRG1 KMO KNL1 KPNA2 KPNB1 KRT10 KTN1 KYNU L3MBTL1 LACTB2 LAD1 LAMB1 LAMC1 LAMP1 LAMTOR3 LAMTOR5 LAP3 LAPTM4B LASP1 LAT2 LBR LDHA LDHB LDLRAD4 LEPR LEPROTL1 LGALS1 LGALS4 LGALS8 LGALS9 LGALSL LGMN LHPP LHX2 LIG1 LILRB2 LIMA1 LIMD2 LIMK2 LIMS2 LIN37 LMAN2 LMAN2L LMCD1 LMNB2 LMTK2 LNPEP LOX LPAR3 LPAR6 LPGAT1 LRCH4 LRFN3 LRP1 LRP10 LRP2BP LRPAP1 LRRC1 LRRC49 LRRC8E LRRFIP1 LRRFIP2 LRRTM4 LSG1 LSM14B LSM3 LSM4 LSM5 LSM6 LSM7 LSM8 LSP1 LSS LST1 LTB LTN1 LUZP2 LY6E LY6G5C LY6G6C LYRM4 LYZ MACF1 MAD1L1 MAD2L1 MADD MAGI2 MAK MALL MAML1 MAN2B1 MAP1B MAP2 MAP2K2 MAP2K3 MAP2K4 MAP2K5 MAP3K11 MAP3K12 MAP3K3 MAP3K7CL MAP4K3 MAP9 MAPK1IP1L MAPK3 MAPKBP1 MAPRE3 MARCKS MAST1 MAT2B MATCAP2 MATR3 MAU2 MAX MAZ MBD1 MBD4 MC4R MCF2 MCM2 MCTS1 MDC1 MDH1 MDH2 MDN1 ME1 MECP2 MEF2D MEGF9 MEIS1 MEIS2 MEN1 MEOX2 MEST METAP1 METTL17 METTL9 MEX3C MFF MFSD1 MGMT MGST2 MICA MICB MIEF1 MIF MINK1 MIS18A MLEC MLF1 MLH1 MLLT11 MLST8 MLX MMP17 MMP24 MOAP1 MOG MOGS MOK MORC4 MORF4L1 MORF4L2 MOSPD1 MPHOSPH6 MPI MPPE1 MPPED1 MPV17 MPZL1 MRE11 MRNIP MRPL12 MRPL13 MRPL16 MRPL17 MRPL20 MRPL22 MRPL23 MRPL24 MRPL3 MRPL33 MRPL35 MRPL44 MRPS15 MRPS16 MRPS30 MRPS35 MRPS7 MRTFB MS4A4A MSH2 MSMO1 MSN MSR1 MT1F MTA1 MTA2 MTCH2 MTCL1 MTF1 MTFR1 MTG1 MTHFD1 MTHFSD MTMR2 MTMR4 MTPAP MTSS2 MTUS2 MUL1 MXD1 MXRA5 MYBL1 MYBPH MYC MYCBP MYD88 MYDGF MYF5 MYH10 MYH14 MYL12A MYO10 MYO1B MYO9A MZF1 N4BP1 N4BP2L1 N4BP3 NAA16 NACA NAGLU NANS NAP1L1 NARS2 NBN NBR1 NCALD NCAPD3 NCAPG NCAPG2 NCAPH NCAPH2 NCDN NCKIPSD NCOA4 NDC80 NDOR1 NDST1 NDST3 NDUFA1 NDUFA3 NDUFA8 NDUFA9 NDUFAF1 NDUFAF3 NDUFB1 NDUFB11 NDUFB3 NDUFB7 NDUFC1 NDUFS3 NDUFS4 NDUFS8 NEB NECTIN1 NEIL3 NEK2 NEK9 NELFB NEMF NENF NEO1 NETO2 NEUROD2 NF1 NFATC2IP NFE2 NFE2L2 NFE2L3 NFIB NFKBIB NFU1 NHLH2 NHP2 NIN NIPA2 NIPSNAP2 NIT2 NKAIN1 NKTR NKX3-1 NLGN3 NLGN4Y NMD3 NME4 NMI NOC3L NOCT NOL8 NOL9 NOLC1 NOP10 NOP53 NOP56 NOTCH2 NOTCH4 NOVA1 NOVA2 NPAS2 NPAS3 NPAT NPC2 NPDC1 NPEPL1 NPEPPS NPIPA1 NPTN NPTX1 NPTX2 NPY1R NQO2 NR0B2 NR1D2 NR2F2 NR2F6 NR3C2 NRAS NRDC NRDE2 NRG1 NRIP1 NRIP2 NRL NSA2 NSD3 NSG1 NSMCE4A NSUN5 NT5DC3 NTHL1 NUBP1 NUBP2 NUCKS1 NUDCD3 NUDT6 NUFIP1 NUP107 NUP160 NUP188 NUP214 NUP42 NUP43 NUP62 NUP88 NUP93 NVL NXPE3 NXPH3 NXPH4 NXT1 OARD1 OBI1 OCEL1 ODR4 OGA OGDHL OGFOD1 OGG1 OLA1 OLAH OLFML1 OLR1 OPTN OR10H3 OR12D2 OR12D3 ORAI2 ORC5 ORMDL2 OSBPL10 OSBPL2 OSBPL9 OSGEPL1 OSGIN1 OXA1L OXLD1 OXSM P2RX7 P2RY1 P3H4 PA2G4 PABPC4 PACC1 PADI2 PAFAH2 PAICS PAK4 PAK5 PALM PALS1 PAMR1 PAPOLG PARD6A PARN PARP11 PARP2 PARP4 PARP8 PATZ1 PAX3 PAXIP1 PBK PBX2 PBX3 PBXIP1 PCBP1 PCBP4 PCCB PCDH1 PCDH7 PCDHB11 PCDHB6 PCDHGC3 PCID2 PCIF1 PCK2 PCM1 PCMT1 PCNA PCNX1 PCP4 PCSK5 PCYOX1 PCYOX1L PDCD5 PDE10A PDE1C PDE2A PDE4A PDE5A PDE6B PDE8B PDE9A PDGFB PDIA6 PDLIM2 PDPN PDS5A PDSS2 PDYN PDZD8 PDZK1IP1 PEBP1 PEF1 PEG10 PEG3 PELI1 PEMT PERP PEX10 PEX12 PEX19 PEX2 PEX5L PFAS PFDN2 PFKFB2 PFN1 PGD PGK1 PGLYRP4 PGM1 PGRMC1 PHC2 PHC3 PHF20 PHF8 PHKG1 PHLDB1 PHLPP2 PIAS4 PICK1 PIGB PIGV PIK3IP1 PIK3R4 PILRB PIN4 PIP4K2B PIP4K2C PLA1A PLA2G15 PLA2G6 PLA2R1 PLCG1 PLD2 PLEKHA5 PLEKHA6 PLEKHF1 PLEKHF2 PLEKHM1 PLGRKT PLIN1 PLIN2 PLK1 PLK2 PLOD3 PLPBP PLPP3 PLSCR4 PLTP PLVAP PLXNA1 PLXNA2 PLXNB3 PMAIP1 PMM2 PMP22 PMPCB PNISR PNKP PNMA1 PNMA2 PNMT PNN PNOC PNPLA4 POFUT1 POLA2 POLD1 POLE3 POLR1F POLR2D POLR2G POLR2I POLR2K POLR2L POLR3B POLR3C POLR3D POMP PON2 POP4 POP5 POPDC3 PORCN POU2F2 POU3F3 PPFIA2 PPIA PPIC PPID PPIF PPIH PPM1A PPM1E PPM1H PPP1CA PPP1R13L PPP1R15A PPP1R1A PPP1R8 PPP2R3A PPP2R3C PPP2R5A PPP2R5D PPP4R1 PPP6C PPP6R3 PPRC1 PPT1 PPWD1 PRAF2 PRC1 PRCP PRDM1 PRDM13 PRDM2 PRDM5 PRDX1 PRDX2 PRDX3 PRDX4 PREB PREPL PRKAA1 PRKAB1 PRKACA PRKAG1 PRKCD PRKCSH PRKDC PRKN PRMT5 PROM1 PRORP PRP4K PRPF19 PRPF4 PRPS1 PRR14 PRR7 PRRC1 PRUNE2 PRX PSAT1 PSEN1 PSG2 PSIP1 PSKH1 PSMA3 PSMA4 PSMA6 PSMA7 PSMB1 PSMB2 PSMB5 PSMB6 PSMC1 PSMD10 PSMD2 PSMD3 PSME4 PSMG1 PSMG2 PSORS1C2 PTBP1 PTCD3 PTDSS2 PTGES2 PTGES3 PTK2 PTOV1 PTPN12 PTPN2 PTPN22 PTPN4 PTPRB PTPRK PTPRM PTPRR PTPRT PTX3 PUDP PUF60 PUM2 PWP1 PXDN PYCR1 PYGM QDPR QRSL1 QTRT2 R3HCC1 R3HDM2 RAB11FIP5 RAB15 RAB1B RAB22A RAB36 RAB3D RAB3GAP1 RAB5A RAB9A RABAC1 RACGAP1 RAD51C RAD54B RAF1 RALA RALY RALYL RAMP2 RAN RANBP3 RANBP6 RAPGEF4 RAPSN RARA RARG RASGRP1 RASSF4 RASSF8 RBBP4 RBBP6 RBFOX1 RBFOX2 RBL2 RBM47 RBM48 RBM8A RBMS3 RBMX2 RBX1 RCBTB2 RCC1L RCN1 RCN2 RDH14 RDX RECQL RELA RER1 RERGL RESF1 REST RETREG2 RFC2 RFC4 RFX3 RFXANK RGCC RGN RGS16 RGS17 RGS2 RGS4 RGS5 RHBDD3 RHBDF1 RHBDF2 RHEB RHOA RHOBTB2 RHOC RHOD RIC3 RIC8A RIF1 RIMBP2 RIOK2 RIPK4 RIT1 RLIG1 RMI1 RNASEH1 RNASEH2A RNASEL RNF103 RNF111 RNF122 RNF138 RNF14 RNF144A RNF19A RNF216 RNF220 RNF25 RNF31 RNF38 RNF40 RNF41 RNF8 RNMT ROR1 ROR2 RORC RPA1 RPA4 RPGR RPH3A RPH3AL RPIA RPL12 RPL13 RPL13A RPL18 RPL19 RPL23A RPL24 RPL27 RPL27A RPL29 RPL3 RPL32 RPL34 RPL35 RPL35A RPL36 RPL36AL RPL37 RPL37A RPL4 RPL7A RPLP1 RPLP2 RPP40 RPRD1A RPS12 RPS13 RPS15A RPS16 RPS19 RPS2 RPS20 RPS21 RPS23 RPS27 RPS29 RPS4X RPS4Y1 RPS6 RPS6KA5 RPS6KA6 RPS7 RPS8 RPSA RRAGA RREB1 RRN3 RRP15 RRP1B RSL24D1 RSRC1 RTN2 RTP4 RTRAF RUSF1 RUVBL1 RUVBL2 RWDD1 RWDD2A RXRB S100A11 S100A12 S100A2 S100A4 S100A5 S100A6 S100PBP S1PR5 SACM1L SACS SALL2 SAMHD1 SAT1 SBF1 SC5D SCAF8 SCAP SCARF1 SCEL SCGN SCLY SCN2B SCN7A SCN8A SCNN1D SCRN1 SCRN3 SCUBE2 SDAD1 SDHB SDHC SDS SEC23A SEC23IP SEC31A SEC61A1 SEH1L SELENBP1 SEMA3F SEMA4C SEMA6B SEMA6C SENP6 SENP7 SERINC1 SERPINB13 SERPINB9 SERPINE2 SERTAD2 SESN1 SETBP1 SF1 SF3A3 SF3B1 SF3B5 SFT2D2 SFXN1 SGCD SGCG SGK2 SH2D3A SH3BGR SH3BGRL SH3BP2 SH3BP5 SH3GL2 SH3GLB1 SHISAL1 SHMT2 SIAH2 SIDT2 SIGLEC1 SIGLEC8 SIGLEC9 SIGMAR1 SIK3 SIN3B SIPA1L1 SIRPA SIRT2 SIRT4 SIVA1 SIX1 SKIC2 SKP1 SLA SLAMF1 SLC12A8 SLC14A2 SLC15A1 SLC16A1 SLC16A2 SLC19A2 SLC20A1 SLC25A1 SLC25A10 SLC25A11 SLC25A14 SLC25A17 SLC25A24 SLC25A4 SLC25A5 SLC25A6 SLC27A3 SLC27A6 SLC28A3 SLC30A1 SLC35A3 SLC35H1 SLC37A4 SLC3A2 SLC46A3 SLC4A3 SLC52A1 SLC52A2 SLC5A6 SLC66A2 SLC6A1 SLC6A12 SLC6A16 SLC6A8 SLC7A1 SLC7A4 SLC8A2 SLC9A5 SLC9A8 SLCO3A1 SLIT3 SLITRK3 SMAD2 SMARCAL1 SMARCD2 SMC1A SMC2 SMC4 SMC6 SMCHD1 SMG5 SMG8 SMNDC1 SMO SMOX SMS SNAPC1 SNCB SNF8 SNIP1 SNPH SNRNP40 SNRPA SNRPA1 SNRPC SNRPD1 SNRPD3 SNRPF SNRPN SNUPN SNX1 SNX10 SNX13 SNX17 SNX5 SNX6 SOAT1 SOCS7 SOD2 SOD3 SORCS3 SORD SORL1 SORT1 SOX13 SOX17 SOX18 SOX21 SOX3 SP1 SPA17 SPAST SPATA7 SPATS2L SPCS3 SPG21 SPIN1 SPINT2 SPOCK3 SPON1 SPR SPRYD7 SPSB3 SPTAN1 SPTB SPTBN1 SPTBN2 SPTLC1 SPTLC2 SPX SQLE SRGAP3 SRI SRM SRPK1 SRPK3 SRPRA SRPRB SRPX SRRD SRRM1 SRRT SRSF5 SRSF6 SS18L1 SS18L2 SSBP1 SSNA1 SSR1 SSRP1 SST SSX7 ST3GAL1 ST3GAL2 ST8SIA3 ST8SIA4 STAC STAG1 STARD5 STAT4 STAT6 STK16 STK24 STK38 STK39 STK4 STMN1 STMN4 STOM STOML2 STON1 STRN STUB1 STX11 SUB1 SUCLG1 SUCLG2 SULT1B1 SUN2 SUOX SUPT16H SUPT6H SUPT7L SUPV3L1 SWAP70 SYN1 SYNCRIP SYNGR1 SYNM SYT13 TAB2 TACC2 TACC3 TAF10 TAF12 TAF4B TAF5 TAF6L TALDO1 TANC2 TAOK3 TASOR2 TBC1D2 TBC1D2B TBC1D4 TBCB TBK1 TBL3 TBR1 TBX19 TBX5 TBX6 TCEAL2 TCERG1 TCF15 TCF4 TCN1 TCP11L1 TEAD1 TEAD3 TEAD4 TECR TEDC2 TEF TEFM TEK TERF2IP TES TESK2 TEX10 TEX2 TFB2M TFDP1 TFF3 TFG TFPI TFPT TGIF2 TGM2 THAP10 THAP11 THAP3 THEM6 THOC7 THUMPD1 THUMPD2 THYN1 TIAL1 TIMELESS TIMM10 TIMM9 TIMP1 TIMP4 TIPIN TKT TLE1 TLN2 TLR3 TM7SF2 TM9SF2 TMC6 TMCC2 TMED3 TMED9 TMEM109 TMEM11 TMEM131 TMEM147 TMEM14A TMEM151B TMEM160 TMEM168 TMEM222 TMEM242 TMEM33 TMEM39B TMEM50A TMEM50B TMEM53 TMEM59 TMEM59L TMEM74B TMEM80 TMEM94 TMEM97 TMLHE TMPO TMSB10 TMX1 TMX2 TNC TNFRSF17 TNFRSF4 TNFSF12 TNFSF15 TNMD TNN TNNC1 TNNI2 TNNI3 TNNT1 TNPO1 TNPO3 TOB2 TOM1L2 TOMM22 TOMM40 TOMM70 TOP1 TOP2B TOP3B TP53 TP53BP1 TP73 TPD52L1 TPM1 TPM2 TPMT TPRA1 TPRKB TPST1 TPX2 TRA2B TRAF3IP3 TRAK1 TRAK2 TRAM2 TRANK1 TRAP1 TRAPPC12 TRAPPC14 TRAPPC3 TRDMT1 TRHDE TRIB1 TRIB3 TRIM13 TRIM23 TRIM28 TRIM32 TRIM37 TRIM44 TRIM46 TRIM9 TRIP13 TRIP4 TRIP6 TRMT13 TRPM2 TRPV2 TSC22D2 TSEN2 TSKS TSNAX TSPAN14 TSPAN32 TSPAN5 TSPYL1 TSR2 TTC1 TTC12 TTC23 TTC3 TTF2 TTLL7 TUBA1B TUBA4A TUBA8 TUBB4B TUBB6 TUBG1 TUBG2 TWF2 TWSG1 TXK TXN2 TXNDC9 TXNRD3 TYMS TZMP1 U2AF2 UAP1 UBA2 UBA5 UBA52 UBAP1 UBE2C UBE2D2 UBE2D3 UBE2K UBE2M UBE2O UBE2Q1 UBE3C UBFD1 UBN1 UBXN4 UBXN6 UCHL1 UCHL5 UCN UFD1 UFL1 UFM1 UGT8 UNC119B UNC13A UNC5B UPF1 UQCR10 UQCRB UQCRC2 UQCRFS1 UQCRH URI1 USP1 USP14 USP15 USP19 USP20 USP22 USP25 USP27X USP33 USP34 USP46 USP48 USP7 USPL1 UST UTP14A UTP18 UTP20 UXT VANGL1 VCL VCP VEZF1 VGLL4 VIM VIP VKORC1 VPS13D VPS28 VPS4A VPS52 VPS53 VPS72 VRK1 VWF WARS2 WASHC5 WDCP WDR3 WDR43 WDR6 WDR74 WDR82 WDR91 WHRN WIPF2 WNT6 WRAP73 WSB2 WSCD1 WTAP WWC3 XAB2 XBP1 XCL1 XKR8 XPNPEP3 XPO1 XPO6 XPO7 XRCC1 XYLT1 XYLT2 YARS1 YIPF1 YKT6 YME1L1 YTHDC1 YTHDF1 YWHAE ZAP70 ZBP1 ZBTB1 ZBTB11 ZBTB16 ZBTB38 ZBTB39 ZBTB44 ZBTB7B ZC3H12A ZC3H13 ZC3H14 ZC3H15 ZC3H3 ZC3H4 ZC4H2 ZCCHC8 ZDHHC7 ZEB1 ZFHX2 ZFP36 ZFP36L1 ZFP69B ZFYVE26 ZKSCAN3 ZKSCAN8 ZMAT5 ZMYM4 ZNF12 ZNF132 ZNF136 ZNF14 ZNF146 ZNF148 ZNF154 ZNF165 ZNF175 ZNF184 ZNF207 ZNF215 ZNF217 ZNF219 ZNF22 ZNF222 ZNF225 ZNF232 ZNF235 ZNF273 ZNF281 ZNF292 ZNF33B ZNF343 ZNF385D ZNF391 ZNF440 ZNF442 ZNF451 ZNF484 ZNF516 ZNF609 ZNF623 ZNF629 ZNF667 ZNF688 ZNF696 ZNF710 ZNF750 ZNF75D ZNF783 ZNF79 ZNF804A ZNHIT1 ZSCAN9

Column: DataSheet2.CSV--examplars
Caption: Click here for additional data file
Genes (225): ABCC3 ACAN ADCY3 ADGRG5 ADORA1 ADRA1A AK3 AKT1 ALB ALDH3B1 AMY2A ANXA1 APOE ARL1 ASIC2 ATF4 ATG16L1 ATP1A2 ATP2A1 ATP5F1C AURKC AVPR2 B4GALT4 BATF3 BCAT1 BCR BLM BMPR1A C2 CA4 CACNA1C CACNA1I CACNB3 CAPN1 CATSPER1 CCND1 CCND3 CDC25B CDK6 CERS4 CHD1 CHRM1 CHRNA10 CHRNA6 CHRNB2 CHRNB3 CHRNE CLCN7 CLK4 CNPY3 CPSF4 CRADD CSNK1D CTRB1 CYP17A1 CYP3A5 DAGLB DHTKD1 DLX3 DRD2 EHMT2 EIF2S1 EIF2S2 ELK3 ENTPD1 EPHA2 EPHA4 ERBB3 ERCC5 ESPL1 ESRRA FGF2 FLI1 FPR1 FRAT1 FRAT2 FST FZD5 GABRA3 GABRB1 GABRR2 GAK GHSR GLOD4 GLRA1 GNAI1 GNAQ GPR62 GPRC5A GRIA3 GRIK2 GRIN2C GUCY1B1 HCN2 HCRTR2 HDAC9 HPD HRAS HSP90B1 HTR1D IFNB1 IFNG IGBP1 IHH IKBKB IL12B IL1B IL5RA IMPDH2 IQGAP1 ITGA2 JUN KAT2B KCND3 KCNJ11 KCNN2 KCNQ4 KCNT1 KCTD12 KDM4A KDM4B KDR KEAP1 KIF5B KLF2 KLHDC2 KNDC1 KRAS LASP1 LIPF LOXL1 LRAT MACF1 MAOA MAP2 MAP2K1 MAP2K6 MAP4K5 MAPK12 MAPK7 MAST4 MCCC1 MCM3 MDH1 MDM4 METTL1 MKNK1 MMP14 MMP3 MRGPRF MSRA MTNR1A MYL6 NADSYN1 NAT1 NCOA2 NEK7 NFKBIB NR2C1 NR2F2 OR10Z1 OTUD7A PANX2 PARG PARP1 PARP10 PCMT1 PDE1A PDE4D PDE6C PDE6G PDE8B PHF21B PHGDH PI4KB PIK3C2A PIK3C3 PIK3CD PLCB2 PLCL1 PLSCR1 PMPCB PPFIBP2 PPP1CA PPP1R14B PRKCE PRMT3 PROC PSEN1 PSMB2 PSMB9 PSMD10 PSRC1 PTGDR PTGS1 PTMS PTS QRSL1 RARA REN RET RFX6 RFXANK RNF11 RPL13A RPS15A RRM1 RYR1 S100A4 SATB1 SCN4B SCNN1G SIRT1 SLC12A4 SLC16A3 SLC18A1 SLC6A12 SNRPD1 SORD SOS1 SPIRE2 SPTLC1 SRC SSTR1 STAT3
